Paper: PMC10858955
Gene lists read by software from the paper's tables and supplementary files (Rummagene). Names were converted to human gene symbols, whatever the organism studied; row order is not kept.

Column: 41420_2024_1836_MOESM2_ESM.xlsx-The_top_20_proteins-Unnamed_0
Genes (20): HNRNPM, PTBP1, SF3B2, DHX9, HNRNPA2B1, TRIP12, HNRNPU, CTCF, HNRNPK, RPS19BP1, RBM14, NAT10, NKRF, HMGA1, SERBP1, MKI67, VIM, SLC25A5, PARP1, SRSF10
